Paper: PMC11568154 (part 1 of 3)
Source: Rummagene, which extracts columns of genes from supplementary tables. Genes are given as human symbols even where the study used another organism, and not in the table's order.

Column: 41698_2024_752_MOESM1_ESM.pdf-2-PRF1
Genes (47): KLRD1 S1PR5 SPOCK2 ACAP1 CD7 PYHIN1 SYTL3 SH2D1A BCL11B MYBL1 CD3E KLRF1 LBH SYNE2 HOPX TIGIT IL2RB CD2 RORA ETS1 SKAP1 GZMB GZMM CST7 CD69 CD3G CD3D NCOR2 NKG7 SH2D2A CD247 SPON2 KLRK1 IFITM1 LAIR2 FYN SLC38A1 TENT5C FGFBP2 IL2RG IL32 ZAP70 NCR3 LCK GZMA CLIC3 GZMH

Column: 41698_2024_752_MOESM1_ESM.pdf-3-RPS3
Genes (63): C12orf75 ISG20 RPL6 RPL5 RPS7 RPS12 RHOH CNOT6L SEPTIN1 TLE5 RPL24 RPS27A RPS27 S100A4 RPL30 ICAM3 IRF1 JUND CORO1A CD8B RPSA TUBA4A OPTN KLRB1 STAT4 CCL5 RPL34 RPS15A AKNA BTG1 GNLY LAT RPL10 RPL11 XCL2 CRIP1 RPL18 CD27 RAC2 RPL28 ABHD17A IFITM2 PDE4D RUNX3 H4C3 RPL14 STK17A ZFP36L2 CYTIP ENC1 RPS4X ITM2A C12orf57 CALM1 MYOM2 CD8A PTPN7 EEF1D PRKCH LIMD2 RAB27A CCND2 CTLA4

Column: 41698_2024_752_MOESM1_ESM.pdf-4-PFN1
Genes (62): RPL8 DDIT4 CD1C DUSP5 PDE7A SPN RPS8 RPS10 FAU RPLP2 CCND3 DDX24 RNF19A RPL32 RPL13 IL7R H3-3B JAK1 CFL1 MYL12A RPL10A RPS26 PLAAT4 RPS15 CD52 LIME1 DUSP4 RPS21 ANXA6 DUSP2 TERF2IP HLA-B EEF1A1 RPL7A S100A6 PLAC8 NSD3 VAMP2 STK17B RPL35A RPL37 EEF1B2 RPL4 LTB RPL41 ALOX5AP RPS24 RPL39 STK4 PSMB9 TAGLN2 PTPRC VPS37B PPP2R5C NHERF1 TMA7 PTMA BATF CLEC2D RPLP1 TNFRSF18 RPL19

Column: 41698_2024_752_MOESM1_ESM.pdf-5-RPS3A
Genes (63): APOBEC3G RPL29 RPL3 EVL CIB1 H2AZ1 RBM39 GZMK HSPA8 RPS28 TSPYL2 CD37 TRIR SLC2A3 LDHB SARAF RPS5 RBM8A SLA RPL36A NACA YWHAZ RPL18A IFNG UBALD2 NUCLEOLIN FMNL1 CDC42SE2 HMGB1 HCST SMCHD1 GNG2 ARHGDIB B2M TSC22D3 SUB1 RPL36AL ARF6 RSBN1L RPL23A PSME1 RPS19 SEPTIN7 PNISR HMGB2 FLNA HLA-C RPS2 GIMAP7 RPS13 AREG YPEL3 HLA-F RPS25 KMT2E RPS29 RPS14 HNRNPA2B1 CREM LSP1 CEMIP2 ACTG1 UBB

Column: 41698_2024_752_MOESM1_ESM.pdf-6-RPS23
Genes (59): RPLP0 CRP RHOA SRSF7 MRPS6 SKP1 CCNI HSP90AB1 RPL26 RACK1 RPL4 RPS18 PPIA RGCC REL BRD2 CXCR4 RPS8 RPS16 CACYBP CD48 LEPROTL1 SSR2 RPLP2 SNRPD2 PFN1 RPS4Y1 ADGRE5 GABARAP S100A6 PSME2 RSRP1 TPT1 CHI3L1 ARL4C CFL1 RPL17 COTL1 FXYD5 RPS6 EEF1A1 RPL36A CD99 RPS3A PABPC1 RAC1 TNFRSF4 NPM1 GAPDH RPS26 ACTB S100A4 XCL1 METRNL EZR HSPD1 ELF1 PIK3R1 TGFB1

Column: 41698_2024_752_MOESM1_ESM.pdf-7-PLAUR
Genes (60): IL1B POU2F2 LYN S100A10 LRRFIP1 CD37 SERPINA1 ARPC2 PKM NAP1L1 CCL3L1 ZFP36L1 CAPZB SLC11A1 CD93 VASP SPP1 TIMP1 IL1A CXCL3 RPL31 RPS24 C3 SPI1 CCL3 CCL4 PTGDS LSP1 YWHAH ATP5MC2 GAPDH LGALS1 PTP4A2 AIF1 GNAI2 NLRP3 PMAIP1 MAP2K3 HTRA1 ALOX5AP NFKBIZ STXBP2 CORO1A FCGBP EEF2 TPM3 BCL2A1 S100A11 NINJ1 G0S2 CCL4L2 HMGB1 FCN1 PDE4B LDHA TPI1 EIF4E MIF BTG1 RPL34

Column: 41698_2024_752_MOESM1_ESM.pdf-8-IFITM2
Genes (35): CHMP1B IFI27 GSTA1 SELENOP MT1H CTSD SLC40A1 TNFAIP2 APOC3 FOLR2 GPNMB TTR APOE PLD3 ORM1 AMBP ACP5 PGK1 LGMN CXCL1 APOH LIPA CYB5A HSPA5 A2M C1QC PLEK TUBA1B RNASE1 BIRC3 RARRES2 MGST1 VTN MT1G ENO1

Column: 41698_2024_752_MOESM1_ESM.pdf-9-VCAM1
Genes (51): SGK1 FUCA1 FCGRT TF GDF15 IFI6 HES1 PSAP ANG MT-ND3 CPVL MS4A4A SAA1 HLA-DRB5 MT-ND5 JUNB GADD45B CTSS ISG15 BST2 C1QB GRN ASAH1 CD83 EPHX1 PLA2G7 ATF3 LGALS3BP MSR1 C1QA HLA-DRA APOC1 HLA-DRB1 SDS ZNF331 LY6E CD163 HLA-DQA1 BLVRB FGL1 CALM3 CTSL GLA CD59 MMP9 LYZ MT-ATP6 FOS MT1E MT1M ADI1

Column: 41698_2024_752_MOESM1_ESM.pdf-10-TIMP2
Genes (62): CYBA EBP MT1F HLA-DPB1 MT-ND4L PRDX1 MT1B MT1X MT2A SAA4 ATP1B1 ARG1 CCL18 CTSB FABP5 PCK1 PEBP1 GC NUPR1 HLA-DQB1 B2M IGFBP3 ORM2 CTSC MT-CYB KNG1 PGRMC1 CD68 HLA-C HLA-DMA FPR3 MPC2 PRMT9 CTSA ADA2 TSPAN4 PRAP1 COXFA4 C2 SIGLEC1 BEX3 CFD ALDOB AKR1C3 CD63 TMEM176B AGXT KLF2 SLCO2B1 ATP5MC1 LAMP2 EIF4A3 CREG1 LY96 GPR183 IFI44L TSC22D1 HLA-DPA1 DHRS9 GPR34 LRP1 CFHR1

Column: 41698_2024_752_MOESM1_ESM.pdf-11-SERPINC1
Genes (63): HGD SCPEP1 AZGP1 LAMP1 UNC93B1 MAN2B1 NDUFS6 MCOLN1 APLP2 CKS2 SOD2 CTSZ C2CD4B CPS1 GCHFR HSD17B6 IGFBP2 PXMP2 CLU HTR2B CTSH ATP6V0E1 DDT C3AR1 MX1 IGSF6 HPR LGALS4 PRDX2 TMBIM6 HSPE1 HP NDUFC2 MT1A CYCS MPEG1 LILRB5 LMNA STC1 XCL1 ASS1 UBB XCL2 SERPINA7 FGL2 RCAN1 FABP4 C1orf56 ENPP2 CYP2A6 NR4A2 CFHR2 APOA1 IGFBP7 CALR FCGR2B TM4SF1 RGS2 ALDH1A1 MDH1 HERPUD1 PRCP PIK3IP1

Column: 41698_2024_752_MOESM1_ESM.pdf-12-HEXA
Genes (61): MS4A6A CCDC107 ZNF141 HINT1 TXN TCHH DCXR GM2A RBP4 TMEM205 HMGCS1 LRPAP1 ABCC5 ALG13 SLC18B1 GNS HLA-B CCR1 CPM RHOB HES4 SLAMF8 LGALS3 MT-CO3 AKR1C1 HCST ATOX1 RPS9 EPB41L2 PDIA6 ACAA2 NPL AIG1 COX7B PCBD1 DBI AXL LAPTM4A DAD1 CD53 SELENOK PRDX6 MAFF IFNGR1 TPP1 SERPING1 RASGEF1B TMEM59 TIMP3 DUSP1 HMOX1 TCEAL9 TMEM37 ATP6AP1 SLC1A3 MGST3 SLC3A2 POLR1F CD209 FCGR2A CD84

Column: 41698_2024_752_MOESM1_ESM.pdf-13-HAX1
Genes (50): IER2 UQCRH GLUL ATP6AP2 BCAS2 RGS1 CCNT1 CD5L MT-ND2 DEGS1 PSMB1 SSR4 NDUFB7 HSP90B1 MZT2A CENPX VSIG4 ATP5MC3 ETFB MGLL NRP1 NDUFB11 YBX3 ALB ABCA1 FGB EPSTI1 CD4 APOC2 PPT1 HSPA9 HLA-A DNASE1L3 MERTK CREM JUN ZBTB10 GAMT CSF1R CD9 FCHO2 VMO1 NDUFA1 ARL5B RANBP2 HLA-DQA2 IQGAP2 RAB5IF GUSB ANXA1

Column: 41698_2024_752_MOESM1_ESM.pdf-14-Gene_symbol
Genes (35): MARCKS GTSE1 BIRC5 CD68 MS4A4A SPI1 KCTD12 CCNB2 CYBB MKI67 IGSF6 RNASE6 FCGR2A TIMP2 ASPM MNDA TPX2 STAB1 UBE2C TREM2 CDC20 TK1 MAFB CPVL RAB32 AIF1 CDKN3 ADAP2 TOP2A TGFBI CENPF PCLAF CD14 CDK1 HMMR

Column: 41698_2024_752_MOESM1_ESM.pdf-15-RAB31
Genes (50): CLEC7A RRM2 PRC1 PLAU BMP2K MS4A7 RAD51AP1 CENPA PLXDC2 IFNGR2 MS4A6A CEP55 LILRB4 GPR34 AURKB PLK1 PHACTR1 NRP1 LYZ CENPW C1orf54 CENPE MEF2C HMGB3 DEPDC1 CCNA2 GRN C1QC CDCA3 NUSAP1 MPEG1 SIRPA CD86 HCK DLGAP5 PLD4 CCNB1 GNB4 CKAP2L CSF1R CD163 ANLN ZWINT MSR1 LY86 TYMS KIF11 TROAP VSIG4 SHCBP1

Column: 41698_2024_752_MOESM1_ESM.pdf-16-HNMT
Genes (63): NPC2 TACC3 NCAPH KIFC1 TNFAIP2 NUF2 ZFHX3 SLC43A3 HBEGF CENPM H1-5 LY96 DTYMK CST3 OGFRL1 CENPU ACTN1 CTSB SLC40A1 GPNMB DPYSL2 LGMN KNL1 PTGS2 CKS1B PLTP TTYH3 SPINT2 NCAPG IL1RN TUBA1C NCF4 CDCA8 FOLR2 MYBL2 STMN1 C1QA IFI30 SGO2 NDC80 KIF2C FCGRT CLSPN BASP1 RACGAP1 CXCL16 CALHM6 RNASE1 CD302 ASF1B SYK ETV5 CYFIP1 NCAPD2 GSN DAB2 KLF4 MRC1 CD4 CTSL CTSZ CCDC88A C1QB

Column: 41698_2024_752_MOESM1_ESM.pdf-17-PPT1
Genes (63): SELENOP HLA-DMB RNF130 HES1 COTL1 AP2S1 FCGR2B C5AR1 IL1B RGS10 MAD2L1 HLA-DRB1 BRI3 DHFR PLAUR HMGB1 TUBB HMGN2 FTL RAC1 SMC4 CAPG YBX1 SDS HLA-DQA1 VIM LGALS9 HMGB2 UBE2T SMC2 MACROH2A1 PAK1 TUBA1B CREG1 HLA-DPA1 HLA-DRA LGALS3 A2M FCGBP SPP1 HMOX1 PSAP MFSD1 CD74 GAPDH HLA-DMA KIF20B CTSH GGH CCL2 PTTG1 SGK1 TMEM14C BLVRB CAMK1 CDK2AP1 SAC3D1 GABARAP ANXA5 NUDT1 PRDX3 CKAP5 YWHAH

Column: 41698_2024_752_MOESM1_ESM.pdf-18-APOE
Genes (63): HSBP1 SKA2 ANAPC11 FABP5 SPATS2L CD59 YWHAE PYCARD PRDX1 LSM5 EIF4EBP1 SNRNP25 TIMP1 CD9 LAP3 C1orf162 CENPK RRM1 ACTB NENF IER3 H2AZ1 KIF22 CDKN2C S100A11 ANP32B PFKL COX8A NAGK LST1 TMEM106C ATP6V1B2 APOC1 HLA-DPB1 GNAS SOD2 HEXB GPR183 DBNDD2 PHF19 TYMP NUCKS1 DUSP4 PKM DNPH1 FTH1 CALM3 TMPO NFIC TPP1 GNG5 AP1S2 CKAP2 COXFA4L3 H2AZ2 MAN2B1 ENO1 GNAI2 SAMHD1 S100A9 RASSF4 PLD3 FGL2

Column: 41698_2024_752_MOESM1_ESM.pdf-19-CIAO2A
Genes (63): PCNA NME4 CSTB CD84 RAD21 AKR1A1 UQCRQ TALDO1 RHOA APLP2 SERF2 ARPC5 TMEM176B YBX3 HLA-DRB5 BLOC1S1 SERPINA1 UQCC2 IDH2 COX5A ADISSP G0S2 GSTO1 ATOX1 ATP6V0B ARL6IP1 ZYX KPNA2 LGALS1 CAPZA2 ANXA2 VAMP8 HLA-DQB1 LAIR1 RAN LIMS1 CTLA4 NME2 ATAD2 HSPB1 PPIA CXCL2 COMMD4 SAT1 LIPA VPS35 PTTG1IP LSM4 FAM111A MIS18BP1 CNTRL GLUL CORO1B RB1 DEK CTSS LAPTM5 LMNB1 H4C3 HSPA1B MZT2B FKBP1A ATP5MF

Column: 41698_2024_752_MOESM1_ESM.pdf-20-RPA3
Genes (63): SUMO3 COX5B PARP1 VPS29 H3-3A ARPC1B ARHGAP18 UQCR10 SNRPD1 NAMPT ATF3 SIVA1 CTSD NDUFB1 TXNDC17 PTMS GPX4 DUT MCM7 NAP1L1 SLC25A5 CCL3L1 MRPL23 CLTA APOA2 GEM DNAJA4 HMGA1 RPLP0 BAG3 SNX3 JPT1 HSPA1A RHEB SOX4 CEBPB GDI2 ATP5PF CALM2 RBPJ RHOB ARPC3 POMP TMSB10 ATG3 DDX39A GRB2 H2AX MYL6 DCK MGST3 TPM3 SNX2 RNASET2 CKS2 IFITM3 ATP5PD CXCL8 LAMTOR2 MRPL51 RPS17 VMA21 RANBP1

Column: 41698_2024_752_MOESM1_ESM.pdf-21-CNPY3
Genes (63): FCER1G HEXA ASAH1 LAMTOR4 XRCC6 HSPH1 CACYBP CSF1 PGAM1 TUBA1A H1-10 DNMT1 DBI RNH1 PLP2 FOS UCP2 GNB2 WSB1 CKLF PPP1R15A TRAPPC5 PCBP2 HMGN1 ALYREF TUBB4B LSM3 TPI1 APOC2 CARHSP1 MAF ATP6V1F AKR1B1 ATP5PO CBX3 HP1BP3 DDT UBE2S CD83 HSPD1 ATP5MC3 PGK1 P4HB MT-ND1 CANX ANP32E TYROBP KLF6 RPS27L MRPL18 MT2A BANF1 MICOS10 PFN1 TSPO CALR COXFA4 FOSB MIF TXN PSMB3 HERPUD1 ATP5PB

Column: 41698_2024_752_MOESM1_ESM.pdf-22-Gene_symbol
Genes (54): ISG20 RPL13 RPL41 REL RORA BTG1 GNLY CD160 XCL2 RPS27 RPS29 BIN2 MYBL1 PLAC8 DUSP2 RPL17 TGFB1 KLRB1 TPT1 RPS18 RPS27A S1PR5 RPL34 KLRF1 RPL10 RPL39 SATB1 GZMM PIK3R1 CALM1 NFKBIA HCST LTB RPS14 KLF3 CST7 FOSL2 SPON2 NCR3 RPS3 HLA-B CD48 CTSW CD69 MYL12A MATK CXCR4 BTG2 RPL3 FGFBP2 RPL30 IER2 RPS12 IRF1

Column: 41698_2024_752_MOESM1_ESM.pdf-23-VPS37B
Genes (61): KLF2 RUNX3 RPL27A TLE5 PIP4K2A RPL14 DDIT4 STAT4 SYTL3 PDE7A RPS3A RPS6 MBP KLRG1 FEZ1 RPL23A RPS21 SRGN AREG NFE2L2 CD247 CMC1 ARL4C ZBTB16 FCRL6 AOAH CEMIP2 RAB8B RPL37A FKBP11 PDCD4 TIPARP LYAR HLA-E GZMK ARL5B PNRC1 RPL11 TYROBP EIF1 RPL21 KDM6B PPP2R5C FYN FAM177A1 PLEK TENT5C GPR65 FCGR3A GNG2 NR4A2 CD55 ABHD17A CCL4 ZFP36L2 KMT2E RPL5 XCL1 GADD45B NFKB1 RPL32

Column: 41698_2024_752_MOESM1_ESM.pdf-24-TC2N
Genes (60): BCL2A1 RELB RBM39 PITPNC1 GIMAP1 TNFAIP3 GIMAP7 EFHD2 UTRN PABPC1 RBM38 PTGER4 JAK1 NKG7 NFKBID ADGRE5 APMAP CDKN2D EMP3 PYHIN1 MAP3K8 IQGAP2 RPS10 GPR35 STK17A IFNGR1 CD300A IFITM1 ANXA1 SELENOK SLC2A3 RAP1B RPL13A C1orf21 CDC42SE2 PARP8 RAB29 KLRC3 S100A4 EEF1B2 SYNGR1 LITAF SAMD3 NR4A3 AUTS2 EML4 ERN1 PRR7 FLNA RALGAPA1 PTPRC SMAD7 CLIC3 CCNH LCP1 IL7R IFITM2 SLC38A1 KLRD1 STOM

Column: 41698_2024_752_MOESM1_ESM.pdf-26-CD82
Genes (49): NPW HAVCR2 ALB PRRG4 NTS CD200 KIR2DL4 TSHZ2 SOD1 CDKN2C INPP5F AKR1C1 ENTPD1 AKR1B10 KRT18 TBC1D4 COTL1 APOM HMOX1 CD3D FABP1 AFAP1L2 PON2 ZBED2 DNPH1 FGL1 AHSG RBPJ KRT8 PTGR1 LAYN DGKH PLA2G2A SPINK1 NCOR2 HLA-DQA2 SRGAP3 TIGIT CD8B ACP5 SERPINH1 PTMS TNFSF4 FKBP1A APOA4 FABP5 SNAP47 MGST1 AKR1C2

Column: 41698_2024_752_MOESM1_ESM.pdf-27-CD2
Genes (59): TRAF5 CD8A HLA-DMA RHOB PHLDA1 BATF TNFRSF9 HSPA1A TYMP CD3E RGS2 VTN HLA-DPA1 PARK7 PCED1B MS4A6A TOX IGFLR1 SH3BGRL3 CLU GALNT2 AKAP5 CACYBP HSPB1 ARL3 APOA1 STAT3 FAM3C TF PRDX1 SIT1 BAG3 OASL FGG MIF A2M FTL ITM2A BST2 TPI1 SNX9 APOA2 CTSD DYNLL1 APOE PLPP1 FN1 CFH PKM H1-10 AKR1C3 RGS1 SLF1 HLA-DRA HSPA1B AMBP NDFIP2 ID3 CXCR3

Column: 41698_2024_752_MOESM1_ESM.pdf-28-PTTG1
Genes (61): DNAJB1 HLA-DRB1 SMC4 UBE2F CFHR1 HLA-DPB1 DNAJA4 SAMSN1 CD7 MPST NAB1 LGALS3 FGB TOX2 NDUFA13 RALA FGA SEM1 CLEC2D GALM HMGB2 CD2BP2 HSPE1 CORO1B SFXN1 NUSAP1 UBC APOC2 CD74 LYST PHPT1 BTG3 EID1 CD3G PGAM1 FKBP4 HSP90AA1 KDM5B APOBEC3G ICOS LSM2 LSP1 SPATS2L C3 PPP1R2 CD84 HSPD1 BICDL1 SIRAL2 SYNGR2 CSF1 RHBDD2 NME1 RGS10 JUN PMF1 CRIP1 C12orf57 LAIR2 AHI1 CD70

Column: 41698_2024_752_MOESM1_ESM.pdf-29-UBB
Genes (62): CD63 LY6E RANBP1 S100A11 CDKN2A ATP5MC1 ZFAND2A ARID5B COX5A SELENOH ETFB WDR83OS ATP5MC3 LCK FYB1 TMEM141 PRKCA ST13 MSI2 SEC11A TMEM14C TXN SPCS2 NDUFV2 HSPH1 ANXA5 DNAJB4 SRP14 RABAC1 SEPTIN1 MRPL51 C19orf53 ZNHIT1 PGK1 UBE2L6 PYCARD CARD16 APOBEC3C TMPO UQCR10 KLRK1 RAB27A TXNDC17 ATP5MC2 LDHB FKBP5 GBP2 SELENOM DEDD2 PDIA6 MPC2 CALM3 PRDX6 CSNK2B SRI CCL5 PRDX5 TSPO HLA-DQA1 EVL GNG5 TNFRSF18

Column: 41698_2024_752_MOESM1_ESM.pdf-30-CIB1
Genes (45): NMB TSC22D3 SLBP GSTO1 LAPTM5 ANAPC11 DNAJA1 COX8A NUDC NOP10 COPE RAN BACC1 ATP5F1C NSD3 CCT4 BLOC1S1 SDF2L1 DYNLRB1 HERPUD1 NDUFC2 HSPA8 PSMB9 MGST3 ARL6IP1 AHSA1 HLA-DQB1 MPHOSPH8 GOLGA4 PLP2 POLD4 DOK2 ENO1 CDK2AP2 SPCS1 CLTA LDHA MRPL18 CENPX PPM1G CHORDC1 HSPA6 TNFSF9 BBLN HSP90AB1

Column: 41698_2024_752_MOESM1_ESM.pdf-31-Gene
Genes (59): NKG7 CEMIP2 REL GZMH SYTL3 CD69 PRF1 LCK ISG20 XCL2 CREM CD3E CTSW DUSP2 CD2 KLRB1 RHOH VPS37B PTPRC CRIP1 EMP3 LSP1 ALOX5AP GZMM CLIC3 HCST GZMB CD37 KLRD1 ITGB2 IL2RG DDIT4 PTPN7 LBH IFITM1 SH2D2A HOPX STK4 RUNX3 CD247 ACAP1 S100A4 CYTIP TENT5C RAC2 ARL4C CCL5 CST7 GZMA CORO1A ARHGDIB CYBA CLEC2B CD7 SRGN LIMD2 CD53 TGFB1 MATK

Column: 41698_2024_752_MOESM1_ESM.pdf-32-SKAP1
Genes (60): SLA PYHIN1 FOSL2 STAT4 STK17B C12orf75 FYN AREG SH2D1A NCOR2 CXCR4 CD8A KLRK1 DUSP5 SLC2A3 NCR3 GPSM3 SARAF ETS1 BIN2 B2M H4C3 FGFBP2 HLA-E EVL IER2 ANXA1 KLRF1 ABHD17A S1PR5 S100A6 METRNL FMNL1 RBM38 APOBEC3G ELF1 IL2RB JUND STK17A GNG2 FXYD5 IRF1 PRKCH HLA-B ADGRE5 BTG1 TBC1D10C TLE5 NR4A2 ZFP36L2 KMT2E CD3D GSTP1 CD96 RAB8B XCL1 CD48 SAMD3 SPOCK2 PDE7A

Column: 41698_2024_752_MOESM1_ESM.pdf-33-GIMAP7
Genes (61): FASLG KLRG1 TAGAP FLNA RGCC CCND2 FYB1 WIPF1 BCL11B CDC42SE2 GNLY GZMK LCP1 AKNA GPR65 SH3BGRL3 CTSC SRSF7 JUNB LEPROTL1 MYL12A DOK2 GMFG ITGA4 UBE2S FCRL6 DDX24 PFN1 RORA TBX21 ZAP70 PPDPF LDHB EZR HLA-C PPP1R18 ARPC2 ZNF331 TUBA4A CCL4 FUS LAT PTPN22 APBB1IP PNISR RHOF RSRP1 H3-3B CLEC2D PLAC8 PRPF38B IFNG CD52 TMSB4X KLRC3 TMSB10 MYBL1 SLC38A1 CD3G TIGIT CNOT6L

Column: 41698_2024_752_MOESM1_ESM.pdf-34-CLIC1
Genes (60): PLAAT4 KLRC1 CDKN2D RBM39 ANKRD12 SYNE2 CCND3 ITM2A PDCD4 ARL6IP5 TAP1 CFL1 ARHGEF1 CDC42SE1 NSD3 RGS1 AKAP13 SOCS1 PIP4K2A EOMES BTG2 JAK1 PPP1R12A IL27RA CHST12 AOAH CSK RNF19A SERTAD1 SON TSC22D3 CD8B CALM1 CD47 IKZF3 DENND2D HLA-F CD99 SEPTIN1 PDE4D CXCR6 OAZ1 ADAM8 SEPTIN6 BRD2 RBM25 HLA-A DNAJB6 LY6E PARP8 YWHAZ SEPTIN7 ATP1B3 ITGB7 RAB27A ARID4B MSN AAK1 TNFAIP3 GYPC

Column: 41698_2024_752_MOESM1_ESM.pdf-35-LTB
Genes (59): LAG3 PPP2R2B EFHD2 IQGAP1 OSTF1 KLF2 ACTG1 TRAF3IP3 CD38 SELENOW SMCHD1 CD6 PRRC2C SH3KBP1 TIPARP RASGRP1 GIMAP5 CARD16 ACTB MYOM2 HCLS1 RASAL3 RHOG GATA3 SAMSN1 PTMA CHD1 LPXN UCP2 LITAF ODF2L TC2N UBALD2 YPEL5 H2AZ1 CCL4L2 IFI16 PIK3R1 PTGER4 TERF2IP SPN BAZ1A PAXX ARHGAP9 PLEK AUTS2 PDE4B PNRC1 DOCK8 SYTL1 SUN2 APMAP CELF2 CD160 DHX36 FCMR RAP1B LAPTM5 LAIR2

Column: 41698_2024_752_MOESM1_ESM.pdf-36-CD300A
Genes (62): ITGAL TYROBP LRRFIP1 MYCBP2 GIMAP1 HMGB2 ABI3 UTRN TOX CD55 SELENOK RNF213 CCNH SAMD9 SLC3A2 PSTPIP1 RPS19 SRSF11 RALGAPA1 VIM TPM4 ENC1 LYAR ACTR3 ARGLU1 DDX5 RNF168 FAU TSPYL2 NSMCE3 ZC3H12A ANKRD44 G3BP2 IKZF1 ATP8A1 SATB1 CD44 NFE2L2 UBC PTPN4 CCSER2 ZFP36 WAS ZEB2 CCDC88C ARF6 SF1 MYO1G NCOR1 CYLD KDM6B ARAP2 IL16 PRDM1 TNFRSF1B TNFSF9 MCL1 TKTL1 CCDC107 BOD1L1 PCSK7 GPBP1

Column: 41698_2024_752_MOESM1_ESM.pdf-37-TLE4
Genes (59): SYNE1 TUBB4B HSH2D DPP7 SPON2 MYADM FERMT3 FCGR3A GTF2B TESC KLRC2 GBP5 SRSF2 GNAI2 HLA-DRB1 ZBTB1 RASA2 JMJD6 ARHGAP30 MYL6 DEF6 SLBP SASH3 MAPRE2 FGFR1OP2 IDS RELB KMT2A LUC7L3 N4BP2L2 PITPNC1 GIMAP4 FNBP4 FAM177A1 IFRD1 PPP2R5C PKM TLN1 CDKN1B SFPQ EMB NXT1 CCDC186 SMAP2 GTF3C1 GCC2 ADGRG1 GPRIN3 DNAJC1 ARPC3 ERN1 ANKRD11 RPS3 ORAI1 SELPLG TMIGD2 TMEM243 PTGER2 GLIPR1

Column: 41698_2024_752_MOESM1_ESM.pdf-38-STARD3NL
Genes (61): GRK2 WDR1 CKS2 DNAJA1 EPC1 SEMA4D FAM53C SRRM1 SRRM2 HSP90AA1 RPL41 CDC42EP3 TNFRSF18 BCLAF1 BATF PPP1R2 HSPA5 SH3BP1 PRKCB SLTM HAVCR2 STX11 CCNI ZC3HAV1 USP15 DGKZ IL10RA ARHGAP15 GLIPR2 TPST2 POLR2A CRTAM ICAM3 DDX6 BBX PSMB10 LMNB1 CBLB PRKX ARMCX3 MBP DDX3X PNN RSF1 PSMB9 MAP1LC3B ANKRD13D RASSF1 CASP3 TRAPPC10 FBXO34 RSRC2 GFOD1 ZNF292 SMAD7 SLC38A2 YWHAB ARPC1B CLDND1 HNRNPH1 RBM4

Column: 41698_2024_752_MOESM1_ESM.pdf-39-NFKBID
Genes (62): IFITM2 SFT2D1 MECP2 TES RNF139 CAPZB NUCLEOLIN BIRC3 USP36 HNRNPA2B1 NFATC2 AMD1 GNPTAB OASL SLC75A1 BPTF FAM133B RPS27A S100A11 FCER1G VAMP2 NFKB1 TNFSF12 DEK DNAJB1 SH3BGRL BRAF JADE2 MIDN CHD3 CYRIB HIPK1 KRT86 CHD2 DDX46 TCF25 ACTN4 RNF166 GABARAPL1 TNFAIP8 GLS CSRNP1 BUB3 SET PDIA3 AGTRAP C1orf21 ISG20L2 CCNT1 ROCK1 LAT2 MAP3K8 INTS6 MRPS6 LPIN1 TRAF1 CNN2 MT-CO1 ANXA6 RASSF5 LNPEP DNTTIP2

Column: 41698_2024_752_MOESM1_ESM.pdf-40-SUB1
Genes (61): CLK1 CCDC12 ABRACL CSNK1D SYNRG IVNS1ABP RGS2 RAB11FIP1 CHORDC1 DIAPH1 LRP10 ATM H2AX PHF1 CMTM3 ADD3 LGALS1 TNFSF14 RAB9A FNBP1 PPM1K ARPC5L PPP1CA ICAM2 TAGLN2 ARID1B ATRX HNRNPA0 PTTG1 BTN3A2 INPP5D GPR35 KIF2A NFKBIB ARID5A KPNA2 SF3B1 BDP1 CAP1 NKTR HMGB1 UBE2B PTPN2 C9orf78 TMC6 RSBN1L TMEM50A PTP4A2 TANK CKLF ACTR2 EML4 LYST HNRNPDL RBM8A IL7R OFD1 PHF20 BZW1 TOPORS SSBP4

Column: 41698_2024_752_MOESM1_ESM.pdf-41-GRK6
Genes (63): PPP1R15A CYTH1 TSEN54 MPHOSPH8 TUBA1A KIF5B TSC22D4 TMF1 BTG3 KANSL1 PPP4R3A TAF7 RBBP6 SNRPN ITSN2 NR4A3 MAP7D1 C1orf56 PRMT2 KDM2A MBNL1 SCAF11 HLA-DQB1 KLF3 MT-CO2 TTC14 CIRBP ANKRD28 TPM3 PRDM2 BSG EIF1 PRR7 GOLGB1 PPP2R2A UPP1 RESF1 RPL28 RABGAP1L DRAP1 ARL6IP1 ARPC4 MLLT6 DDX17 TFDP2 CALM2 CCNDBP1 CDC42 TRIR CD81 MACF1 RSBN1 RBMS1 PIM3 ANP32E ARID5B USP34 C1orf52 TAF1D JPT1 RAB29 YPEL3 MXD4

Column: 41698_2024_752_MOESM1_ESM.pdf-42-CDK13
Genes (62): CSNK1G2 SIRT2 TNRC6B HNRNPK CITED2 CREBRF SRPK2 IGFLR1 RNF149 G6PD MT-ATP6 PCM1 RASGEF1B AKAP17A TAPBP VSIR TMEM109 IGF2R SNRPB PREX1 GYG1 CYCS COMMD7 CASP1 YTHDC1 AKAP9 MAPK1 HNRNPU DUSP1 NR3C1 EIF4A2 HNRNPA3 RALY ASH1L TUT4 TAP2 PDCL3 SPTAN1 TENT4B IRF8 IFI27L2 OTULIN PSME1 RBL2 HNRNPL CHD4 TSPO SKIL MOB4 TRA2A THRAP3 PRKAR2A RANBP2 STK10 HSP90B1 MYH9 NAA50 RPL36AL MIER1 BHLHE40 GNAS ID2

Column: 41698_2024_752_MOESM1_ESM.pdf-43-MTFP1
Genes (63): WTAP SMC3 RGS19 KLF6 PHIP DNMT1 PTPN12 ZC3H13 SSR2 RNPEPL1 JOSD1 HP1BP3 TPR SF3B2 ARL5B CIB1 VPS13C BCL2A1 ZNF644 MT-ND4 CNOT2 SRSF5 MARCKSL1 PDCD7 ZBTB7A MT-CO3 NUCB2 UBE2D3 PRMT1 SPCS3 TOP1 NFKB2 OPTN MAPRE1 H2AZ2 ZNF207 IQGAP2 TNFRSF14 PTGDS BRD4 VEGFB SEPTIN9 WASF2 KLF13 LRPAP1 CCDC85B NFKBIA SMARCA5 HNRNPUL1 HERPUD2 CCNL1 MT-ND3 ZFP36L1 UBE2I MAPKAPK2 DDX3Y GBP4 IRF2 TAOK3 HNRNPR ANKRD37 FAM89B AKIRIN1

Column: 41698_2024_752_MOESM1_ESM.pdf-44-WAC
Genes (61): BCAS2 LMO4 AIP ABCF1 RAB21 ITM2B PTPN6 RABAC1 AKIRIN2 MYO1F TMA7 CMC1 SYAP1 ISCA1 TRIM22 WNK1 CAST CDK2AP2 UBE2N NASP DDX39A ARL4A UBE2D2 NRBF2 GADD45B UBXN1 TBCB CHMP4A B4GALT1 GBP2 HNRNPC HNRNPM IFNGR1 MORF4L1 CTDNEP1 TRA2B CASP4 RPS21 PCBP1 BIN1 KRAS STAT3 IRF9 PAK2 ERICH1 HNRNPF PDLIM2 PBDC1 ISG15 PKN1 CTBP1 YME1L1 SNX6 YY1 PPP1R10 DAZAP2 HNRNPAB STMN1 GOLGA4 PNPLA8 SH3GLB1

Column: 41698_2024_752_MOESM1_ESM.pdf-45-PAFAH1B1
Genes (63): CAPNS1 BAX POLR1F MAPK1IP1L LYSMD2 SAR1A TNF POLR2J3 EIF4G2 NHERF1 HNRNPD SNRNP70 RAP1A RPL18A MOB1A COQ10B HSPA8 CCL3 CALR TGIF1 RNPS1 FKBP11 JUN TWF2 PHF20L1 COPE CD164 ATP5F1E HERPUD1 ARF1 NAP1L4 ITGB1 EMD TAX1BP1 VAMP8 HNRNPA1 TMEM9B THOC2 NFKBIZ SNW1 HNRNPH3 MED10 TRAPPC1 DHRS7 NFIL3 HDAC1 MAZ RPL6 PPP2CA BCL3 SIAH2 SRSF4 CAPZA1 PPP1CB ORMDL1 STAG2 PURA RAB5IF PNRC2 IK RPS27 MTPN SLC25A6

Column: 41698_2024_752_MOESM1_ESM.pdf-46-ANXA11
Genes (63): PAPOLA ATP6V0C RAD21 UBL5 SDCBP STOM KTN1 XRCC5 POLR2G PGK1 AP2M1 STRAP IER5 C12orf57 PPP4R2 PAIP2 MKNK2 ATP1A1 DCTN3 EIF1B PSMB8 RHOA CHMP1B HMGN1 SRSF10 EIF5 RPSA UBE2L6 TMEM259 TMOD3 MANF SRSF9 COMMD6 PLP2 UBE2M SSNA1 RPL18 SP100 PRPF40A CDC37 POLR1H PPIG LBR TERF1 SYF2 RNF167 AHNAK SSB MAGOH MTDH DDX21 CMC2 PFDN5 RPS26 SPSB3 DGUOK RPS29 RAN RPS9 PCMT1 EIF3A TMED9 SEC62

Column: 41698_2024_752_MOESM1_ESM.pdf-47-SYNGR1
Genes (33): RHOC SNRPG DYNLRB1 H1-10 TUBA1B CDV3 RPL3 ATP6V1G1 EIF4A1 FKBP8 PRR13 TMEM59 SERP1 REX1BD NAP1L1 FAM107B PPIB SRSF3 LDHA RNF7 UBE2F IL32 CALM3 ANP32A GSPT1 EIF5A EIF3G YWHAQ NOP53 TMBIM4 LIME1 ANAPC16 SERPINB1

Column: 41698_2024_752_MOESM1_ESM.pdf-48-Gene
Genes (61): TMEM50A SPEN CLSTN1 SZRD1 CAPZB CSF3R MAGOH TNFRSF1B EFHD2 SMAP2 KCNAB2 MAP7D1 ISG15 PIK3R3 MACF1 SYF2 ZC3H12A RUNX3 KHDRBS1 RNF19B HP1BP3 GNB1 RSRP1 PLK3 SYTL1 HDAC1 CDC42 THRAP3 PRDM2 HNRNPR NASP SDF4 LUZP1 LCK CAP1 LAPTM5 NECAP2 SH3BGRL3 PTP4A2 AGTRAP CD52 HMGN2 TUT4 SRSF10 SFPQ SRRM1 NDUFS5 NRDC STMN1 FGR SRSF4 PNRC2 AKIRIN1 NFYC ARID1A TNFRSF14 YBX1 ENO1 RCC2 TNFRSF18 MARCKSL1

Column: 41698_2024_752_MOESM1_ESM.pdf-48-Gene_1
Genes (62): C1QC MICOS10 PPT1 EVA1B MTHFR GBP3 H6PD DHCR24 PHC2 CTH LEPR CYP4A22 LEPROT DBT IFI44L GBP1 GADD45A AMPD2 CCNL2 ERRFI1 IFI6 ID3 DHRS3 ATP6V0B S1PR1 CYP4A11 MFSD2A HES4 JUN PTAFR SDC3 TMEM35B SELENON PLEKHM2 GNG5 PTPRF ECE1 NR0B2 GBP7 WASF2 CDA SLC35D1 IGSF21 THEMIS2 C1QB PLA2G2A PUM1 UBXN11 AHCYL1 KIF1B PHACTR4 C1QA IFI44 C8A RRAGC EFCAB14 TMEM59 SLC35A3 HOOK1 CDK11B MKNK1 ATP5IF1

Column: 41698_2024_752_MOESM1_ESM.pdf-48-Gene_2
Genes (61): TLCD4 TOR1AIP2 HADHA RALGPS2 NPL SHE PALMD PXDN ADGRL4 RASAL2 RORC RHOB TINAGL1 NPR1 EFNA1 S100A13 NES PDE4DIP CCN1 SDC1 MTARC2 CLIC4 NFIA CD34 ADAM15 FAM167B PABPC4 SELE ADAMTS4 ASAP2 DDI2 SLC30A10 F13B PLPP3 GJA4 F5 HSPG2 CFH ARHGAP29 ATF3 TIE1 CFHR2 ROCK2 CREG1 C1orf115 RHOU LAMC1 AGT HMGCS2 ESPN CFHR5 DDAH1 VWA1 ATP1B1 CHRM3 FAM110D PEX19 ABCD3 APCS C8B RBP7

Column: 41698_2024_752_MOESM1_ESM.pdf-48-Gene_3
Genes (62): PDZK1 ECHDC2 PROC TFPI SCP2 HSD11B1 COX5B DPP4 SERINC2 RAB13 LAPTM4A ALDH9A1 MASP2 ADI1 FMO5 IRF6 SELENBP1 ETNK2 AOX1 KCTD3 HJV PSMD1 EPHX1 EPRS1 SERPINC1 CFHR1 CAMK2N1 HADHB TIMM17A CHPF NDUFB3 CPT2 C4BPB APOA2 CNN3 KHK SPATS2L RHBG PHGDH ACADM ACMSD MPC2 PRDX6 GOLT1A ENAH IGFBP2 SPP2 KRTCAP2 AK4 C4BPA CERS2 ANGPTL3 MYO1B COQ8A ALDH4A1 FDPS SRP9 IDH1 SCCPDH GLMP CYP27A1 FMO3

Column: 41698_2024_752_MOESM1_ESM.pdf-48-Gene_4
Genes (61): RPS27A MRPS21 RPL22 AKR7A2 METTL5 GUK1 PSMD4 UFC1 RPL29 IMPDH2 ATP5MC3 ARPC5 PDZK1IP1 MZT2B COPS9 RPS8 HSPE1 ODC1 IAH1 GLUL EEF1B2 TP53I3 MRPL37 SSR3 EIF3I MEAF6 CRTAP OLA1 ZNF593 NENF RPL14 TKT RPL5 MZT2A SNRPE RPL35A ANXA4 UQCRH SRM RPL32 CHCHD5 RPS27 HSPD1 RPS7 RPSA RPL22L1 RPL11 CCT3 RAB4A RPL37A RPL24 SMYD2 MRPL24 SF3B6 RPL15 OST4 NTPCR FAM162A COX20 S100A10 RPL31

Column: 41698_2024_752_MOESM1_ESM.pdf-49-JAK1
Genes (61): DNTTIP2 COPA VCAM1 BCL10 SRSF11 DRAM2 SH2D2A TMED5 TPM3 S100A8 S100A6 GBP5 IFI16 SSR2 CTBS ANP32E TGFBR3 MAN1A2 AGL CDC42SE1 BCAS2 ASH1L PRPF38B ATP1A1 PDE4B PYHIN1 FCRL6 MEF2D RAP1A CSDE1 PTPN22 CD2 ETV3 MCL1 GBP2 ODF2L GTF2B PLEKHO1 TAGLN2 C1orf52 HIPK1 RBM8A CD160 GBP4 CD53 S100A9 MNDA CAPZA1 MIER1 RSBN1 ZNF644 SH3GLB1 TENT5C PKN2 DENND2D S100A11 S100A4 LMO4 GNAI3 ISG20L2 C1orf56

Column: 41698_2024_752_MOESM1_ESM.pdf-49-C1orf162
Genes (63): IL6R ITPKB ELF3 FCGR2A SLC27A3 APH1A UBAP2L UAP1 CRP ACBD3 TXNIP DCAF8 ATF6 PPP1R15B IRF2BP2 S100A16 ADAR POGZ CFHR3 TMCO1 RGL1 CD46 HAO2 HSPA6 NUCKS1 F11R LMNA PEA15 C1orf54 QSOX1 IARS2 SLC30A1 EDEM3 SEC16B RAB7B NCF2 IGSF8 PTGS2 CHI3L1 DCAF6 ACKR1 RHOC NID1 CGN PROX1 ABL2 G0S2 ZNF281 NOTCH2 DUSP10 CTSS NR1I3 NBPF19 CD84 MIA3 CSRP1 PRG4 BATF3 RGS16 LPGAT1 PIGR FCER1G CFHR4

Column: 41698_2024_752_MOESM1_ESM.pdf-49-RASGRP3
Genes (63): MST1 AGXT SLC6A1 LMCD1 AGTR1 CAMK1 MYLK HYAL1 LIMS2 INPP1 MECOM SEMA3F HYAL2 KYNU GNB4 TM4SF4 TF TM4SF18 FGD5 PLGLB2 CHDH MCFD2 ABCB11 NCKAP1 DNASE1L3 EVA1A IGFBP5 SLC38A3 ITIH3 MALL ACAD11 HAAO STEAP3 FBLN2 NOSTRIN COBLL1 CAVIN2 SLC40A1 IRS1 PLOD2 GATA2 SLCO2A1 CALCRL COL8A1 TMEM37 RTN4 GLYCTK CLEC3B TCF7L1 ITGA6 ROBO1 HECW2 AADAC RBP1 ITIH1 WWTR1 FN1 FAM107A MAP3K20 TM4SF1 RAPH1 ALAS1 C2orf72

Column: 41698_2024_752_MOESM1_ESM.pdf-49-RAMP1
Genes (60): SEM1 CPN2 SMIM14 SLC2A2 CALD1 SUCLG2 NDUFS6 TMEM14C ZNHIT1 FGG CYP3A4 ADH4 MSMO1 UGT2B4 ADH6 NDUFB4 AIG1 CLDN3 HGD BHMT2 TMEM176B ACOX2 AHSG SPCS1 ACAA1 SPP1 SIL1 MGST2 SLC51A HSD17B4 CDO1 RHOBTB3 HMGCS1 HDLBP APOM STBD1 KNG1 ATP5MF ADH1C BRI3 AMACR TMEM176A LEAP2 ECI2 ARG1 ALDH1L1 ADH1A NADK2 ALB SLC25A13 ACY1 PON2 FAM114A1 YIPF3 BDH1 ADH1B GSTA1 HGFAC TMEM14A UQCRQ

Column: 41698_2024_752_MOESM1_ESM.pdf-49-RPL9
Genes (60): DNPH1 RPS23 UQCC2 HIGD2A SQSTM1 RPS18 TOMM6 RPL37 RPS14 CCNG1 RPS10 TOMM7 CAP2 RPS20 RACK1 HSP90AB1 LYPLA1 HSPB1 DEFB1 ATOX1 NHP2 HSPA9 TBCA CSNK2B RBIS RPL30 UQCRB PRELID1 UBD PABPC1 RPL10A GCLC COX7C BTF3 SNX3 OCIAD2 LSM2 HINT1 RPL7 PSMB1 SSBP1 SKP1 SF3B5 RPS3A MRPS24 MDH2 STMP1 NPM1 POLR2K ARPC1A ZFAND1 H1-2 VDAC1 SNRPC RPL34 RPS12 EEF1A1 PPIA TUBB CCT6A

Column: 41698_2024_752_MOESM1_ESM.pdf-50-CD48
Genes (61): SLAMF7 CAPN2 ACTR2 CD55 BTG2 RGS1 CDC42EP3 IER5 TRAF3IP3 CD247 RABGAP1L YPEL5 FOSL2 WDR26 ITSN2 USP34 C1orf21 H3-3A RCSD1 TPR DHX9 MAPKAPK2 SLC66A3 LYST REL ATP2B4 CALM2 LBH AHCTF1 PARP1 RASSF5 XCL2 CYRIA ZFP36L2 PTPRC ARL8A PTPN7 PPP1CB YWHAQ BIRC6 FCMR LBR EML4 CEP350 FCGR3A RGS2 AAK1 HNRNPU XCL1 UHMK1 FCGR3B RAB29 LPIN1 PLEK ARID4B ARHGAP30 SRSF7 FASLG IVNS1ABP ARF1 PRRC2C

Column: 41698_2024_752_MOESM1_ESM.pdf-50-CEP170
Genes (62): CPS1 ITPRID2 NLRP3 UBXN4 FZD5 FABP1 FMNL2 TMEM127 NAGK SLC11A1 DBI DYNC1I2 RHOQ CRIM1 UGT1A1 TGOLN2 CFLAR ADAM17 AKT3 DYSF SEPTIN2 HPCAL1 PDIA6 PLGLB1 SLC8A1 CNST EPAS1 NAT8 VAMP5 PTPN18 BAZ2B ABCG8 RAB10 MAP4K4 FEZ2 NRP2 MERTK CCDC88A SPTBN1 PELI1 GPBAR1 BMPR2 IL1B LIMS1 KLF7 IL1RN PLEKHB2 RETSAT CD302 PCYOX1 ZNF638 VAMP8 CHMP3 STK25 GGCX RND3 RAB1A APOB RALB ID2 UGP2 EPHA4

Column: 41698_2024_752_MOESM1_ESM.pdf-50-EHHADH
Genes (62): IGFBP7 FGA LIMCH1 F11 PLA2G12A MTTP GC NT5E FGB CFB FETUB EMCN ABCG2 LAMA4 UGT2B10 HES1 C2 MAP1B SHROOM1 GNMT SPARCL1 CD14 MMUT FOXC1 SEMA6A TGFBI KDR ZNF608 PPIC ALDH5A1 CFI HRG SAR1B PCDH12 SYNPO TMEM192 NR2F1 DMGDH ESM1 ECSCR LIFR NDUFC1 DSP HEXB FAM241A EDN1 COL21A1 PLPP1 AGXT2 CLDN1 CPE UGT2B15 ETFDH CTNNA1 F12 BTNL9 FILIP1 SELENOP ADGRF5 LECT2 NRN1 SPARC

Column: 41698_2024_752_MOESM1_ESM.pdf-50-INSIG1
Genes (63): C8G TM7SF2 BNIP3 PCK2 HTRA1 CAT CYP7A1 EBPL SLCO1B3 PHYH HSDL2 PCBD1 HSD17B6 FUOM GGH MRPL17 NR1H4 BAAT SLC67A1 AKR1C4 RNASE4 CRYL1 PEBP1 RBP4 PANK1 CFL2 IFITM3 ACADSB AK3 DECR1 COX6C PXMP2 NDUFB9 DPYS SDC2 GRHPR NAPRT CYP2E1 HPD PRAP1 PRDX3 A1CF DHRS2 ASPH SDHD GLUD1 ADK LCN2 CTSF ACAT1 ALDH2 GSTO1 MGST1 PAH GPAA1 KRT8 AMBP CPQ CLU CTTN MDK GNG10 PPP1R1A

Column: 41698_2024_752_MOESM1_ESM.pdf-50-EIF3E
Genes (63): COMTD1 BBLN MRPL13 NACA KRT7 CYC1 EDF1 SLC25A3 PDLIM1 AKR1C2 TM7SF3 PSMA1 EEF1G VDAC2 RPS25 TAF10 FTH1 GSDMD HSPA8 CRYAB TALDO1 PPP1R14B EIF3M RPL12 RPL8 PTGES3 RPS24 EXOSC4 ARL2 TLE1 ALDH1A1 GAPDH RPS3 TXN TATDN1 PHPT1 RPL35 RPS13 RPLP0 RPL6 PPA1 CLNS1A RPL7A EEF1D RPL21 RPS26 CLTA TRMT112 KRT18 ATP5MC2 CTNNAL1 STARD10 ATP5F1C RPS6 AKR1C3 VPS28 AKR1C1 PTGR1 RPLP2 SEC61B EIF3F GTF3A EIF3H

Column: 41698_2024_752_MOESM1_ESM.pdf-51-MXD1
Genes (62): RNF149 SSB GLS SLC20A1 VMA22 MOB1A COQ10B EIF5B MTHFD2 ACTR3 CIRSR TUBA4A PRPF40A CD28 WIPF1 CD8B CLK1 STAT1 MAT2A ZAP70 BZW1 POLE4 CD8A HNRNPA3 ITGA4 MAP3K2 DDX18 PDCL3 NABP1 RANBP2 SNRPG CAPG BIN1 ARHGAP15 XRCC5 STK17B SF3B1 CXCR4 ZEB2 PPIG NR4A2 TANK ORMDL1 TNFAIP6 MOB4 DGUOK GNLY DUSP2 GYPC PTPN4 ARPC2 PCBP1 ANKRD44 RBMS1 STAT4 TMSB10 NFE2L2 GCC2 ARID5A GCA CYTIP SEMA4C

Column: 41698_2024_752_MOESM1_ESM.pdf-51-ARL8B
Genes (61): ATP13A3 MAPKAPK3 PLXND1 ZMAT3 ZBTB20 TGFBR2 MGLL RAB7A CCR1 CMTM6 FSTL1 ALCAM ABCC5 XPC HRH1 RNF13 FLNB HEG1 CTNNB1 LPP TBL1XR1 PLSCR1 TMEM44 BCHE RPN1 LAMB2 MASP1 CCDC50 ITIH4 ST6GAL1 PROS1 CSTA MAP4 ETV5 PLSCR4 LXN MANF CP IL1RAP EIF4G1 EDEM1 MFSD1 OSBPL11 AP2M1 SH3BP5 ITGB5 PTPRG CCRL2 COX17 CD86 FAM43A STAB1 FRMD4B SEC62 TNFSF10 SLC25A20 FILIP1L UBE2E1 GOLIM4 ATP6V1A CHST2
